Paper: PMC10925489
Source: Rummagene, which extracts columns of genes from supplementary tables. Genes are given as human symbols even where the study used another organism, and not in the table's order.

Column: MCO2-5-e509.nxml-TABLE_1-Gene_name
Genes (28): AIRE, CD40, MTHFR, TNF, PADI4, CDK6, ARID5B, PTPN22, CD244, IL2RA, ANKRD55, CRP, IRF5, IL1B, TRAF6, FOXP3, CCL21, DPP4, CTLA4, CCR6, IL6R, TLR2, SFTPD, IL2RB, IL1RN, TYK2, TNFAIP3, STAT4
